Source: Rummagene, which extracts columns of genes from supplementary tables. Genes are given as human symbols even where the study used another organism, and not in the table's order.

Genes (6): MAP2K7, TNFRSF1B, MAP3K8, GAPDH, TNFRSF1A, ACTB
Column: ijms-26-05892.nxml-Table_4-mRNA

Paper: PMC12192942
